Paper: PMC6657420 (part 5 of 7)
Gene lists read by software from the paper's tables and supplementary files (Rummagene). Names were converted to human gene symbols, whatever the organism studied; row order is not kept.

Column: Table_1.xlsx-OV_del-Gene
Genes (2272): POLK, NSMCE3, CREBL2, ATP6V0E1, CCDC32, MPND, ATP6V1B2, FKTN, MANEA, CCDC117, RNF216, RBBP8, WDR1, SNF8, TUG1, LIN54, ATG5, SMG9, CLK4, SLX4IP, LTV1, ATP5F1C, MLH1, DDX31, CCNH, QTRT1, ACO2, TRAFD1, CARS2, DHX38, CTR9, WBP4, GTF3C5, CHMP6, ZNF175, MAP2K5, BTRC, RPUSD1, ALPK1, CREBZF, PSMD7, COX16, ZNF460, CARS1, SHLD2, APBB3, MAPDA, STK25, FBRSL1, PIK3C3, FCSK, GPAT4, ACAA1, TPGS2, PTPN4, WASF2, MRNIP, ZDHHC13, DDX17, CCNJ, TIFA, C6orf89, CUL3, RAB11FIP1, ZNF830, PIAS2, KANSL1, GLG1, GIT1, MTMR9, COMMD8, FOXK1, C9orf40, ZNF561, IMPACT, RTCB, FARP1, HCFC1R1, MICOS13, PDSS2, BCAS2, ZNF43, PSMA1, ANKZF1, TK2, DTD2, KDM4C, PRPF31, POLR2M, LETM1, PSMG1, CDH1, ATM, XRCC6, BCLAF1, RPAP1, ARFGAP2, KPNA6, PHKB, MAPK9, DDX10, IFT38, CRB3, CCDC106, NUP54, CAMTA2, FBXL17, ARL6IP1, VEZT, RNF185, FRS2, ZMYM1, CENPP, NRBF2, TADA2A, PTPN12, DYRK1A, CDS1, DERA, BRD8, PARN, CNOT6L, E4F1, ATP5MG, ANAPC2, IGIP, CSNK1G3, RAB35, ZNF383, PFAS, CFDP1, HBS1L, NIPSNAP3A, RPP30, ATP6V1E1, RTTN, ISCU, TNIP2, EGLN2, MBP, ACTN1, ZNF554, PRMT9, FBXO31, BCL2L2, ACTG1, KCTD5, GOLGA1, PDS5A, ECI2, EXD3, SLC25A46, HSPH1, VAC14, C5orf24, CHAF1B, CCDC125, TLNRD1, SARAF, CCDC25, RCOR1, ZNF790, CSTF2T, GRHPR, MED4, CLINT1, ABHD13, FBXO27, SPTLC2, ZCCHC14, PPP2R5C, SMG8, RBM15B, PPP5C, WDR62, SHPRH, PNRC2, COQ7, DTWD2, ATAD1, TMTC4, RRP36, NSUN7, THUMPD3, INTS15, HSPBP1, FBXL18, G3BP2, ANP32A, MFAP3, DHX8, BKGD, ADI1, USP48, ZNF79, SLC38A7, C15orf40, PDCD4, TIMM21, WWP2, GLO1, TUBE1, ARMC7, GOLGA5, MEX3D, TMEM161B, RPLP1, RB1, DLG5, KPNB1, PRXL2A, POLR2E, AP4S1, OGFOD3, DHX34, CENPQ, RPL4, ANKEF1, ISOC2, ADSL, PHLPP1, CFAP298, ANKS6, NDOR1, KATNA1, ZNF585A, NUP214, AP3S1, PLIN3, ARID2, ZNF845, ZNF346, MYO9A, ACTR8, SS18, ATP5MJ, IFT88, AP3M1, AKT2, MICU1, RYBP, RMC1, WDR7, RPA1, DNAL4, ELOB, ELP5, NAF1, RABL6, SFT2D1, TAF3, CDK5RAP3, ELAC2, PICALM, PGM2, CDK8, SNX13, TMEM123, IRGQ, HDHD2, COA8, NFIB, CLCN6, SUZ12, RNFT1, CDC42BPB, AGGF1, TBCD, AARS2, SEC13, RAP1GDS1, KBTBD6, DYNLL2, SFR1, DSG2, CDADC1, TOMM40, ARF4, PCNX1, DNAJA3, PAFAH1B3, MTMR2, NKAPD1, FAM219B, CDPF1, AFG2A, GCN1, CHD8, CEP83, H6PD, UFL1, CHLSN, HDAC5, MED24, RPL14, TAF7, RALGPS1, FEM1A, METTL14, FAM221A, TRMU, ARRDC3, ABCF1, MIDEAS, GNA12, MTFR1L, CNOT7, NUFIP2, APEH, HIF1AN, ZNF557, APAF1, MEAK7, AGPAT5, ZFYVE26, SMAD5, ERP44, ADD1, FAM220A, BCAR1, TLE5, DEPDC5, SMG6, MRPL50, ZNF470, GLMN, ALG1, MAPKAP1, ZNF441, ARHGAP8, PNRC1, HDAC4, EIF3D, NBR1, AKIRIN2, VAT1, GNA11, NCOR1, KPNA5, CLN5, HINFP, ZNF180, MPLKIP, ZMYM2, TANGO6, ZNF558, AFMID, SPTSSA, RAPGEF1, GGA2, AEBP2, LRSAM1, RDH13, UBTD2, HEXB, CNOT2, BMPR1A, ADO, ZNF18, NBAS, TBC1D14, TMEM184C, BRD7, EID2B, EIF4G3, NOA1, COQ5, CCDC102A, DDR1, PPP2R2A, GTF2H2C, AKAP7, GLT8D1, BUB3, C2CD2, CLTA, AACS, RNF122, ERBB2, RELCH, MAP4K5, INTS14, GNAI3, BDP1, DEXI, PTRH2, DGLUCY, MAPK1, R3HDM4, ZNF136, TDG, PROSER3, MNT, TSC1, ATXN7L3B, FAM120AOS, ERCC8, DDX24, NR1H2, LARS2, TULP4, FOXO1, SIK2, ARL14EP, RIGI, CREBBP, MED1, PAPSS1, LYAR, CDK5RAP2, ATXN3, LDLRAP1, BTBD9, NOCT, ANAPC11, CTNNA1, HMGXB4, RNF145, EIF4ENIF1, C9orf85, ACAT1, KLC4, METAP2, POMT1, ANKFY1, BRWD1, VPS35, EFCAB11, DMAC2, WNK1, SIRAL2, ITFG1, EIF3K, ECPAS, ZNF236, CDK9, BCAS3, BSG, CHD9, TTLL11, MPHOSPH8, CRAMP1, CLUH, CCDC34, ADH5, PITHD1, CATSPERG, BORA, EMC1, NUP50, IMPA2, AIMP1, ACTN4, ARHGAP19, AIG1, CCNG2, CDK13, ZNF426, TCERG1, USP47, MYO5C, CAPN12, SERTAD3, RTRAF, ECHDC1, CDK16, SIN3A, FAHD1, ERH, SC5D, CIAO2B, BAP1, INTS1, WDR59, SH2D4A, SLC44A1, CD320, B4GALT7, HPF1, ZNF573, SORD, CFAP97, DTWD1, NCLN, SAYSD1, AGTRAP, SLC25A33, NHP2, SESN2, MRPS25, CSNK1E, DNAJB12, NCAPD3, NOP10, GTF3A, ZFYVE16, GAS2L1, TRIOBP, CDC37, PPARA, CD2AP, RCL1, HMGCR, EPHX2, SCAPER, AMD1, PSMD11, SAT2, GALNT7, SMARCB1, FER, FAM193A, ARL1, PTDSS2, CMIP, HNRNPF, FAN1, PSMG3, ADCK1, UQCC6, PSMD9, CUEDC2, ARHGEF1, AP2S1, WDR83OS, CES2, SCAF8, AFDN, SZRD1, AMBRA1, ZNF160, CUL5, TMTC3, FCHSD1, TENT4B, RNF215, TENT2, ZNF414, FZD3, AHSA1, AASDH, MON1B, DHX29, NAA60, UFM1, MTHFD2L, FLCN, GGCT, SGSM2, LARP7, ARIH2, RRM1, TGIF1, ARFIP2, DYNLT1, DDX55, AGPAT2, TXLNA, RIPK4, BAG5, PPP1R11, BBS2, SPINT1, NAT1, RAB11B, MRPL42, C5orf15, KLF5, LRRC28, SNX2, AGAP1, UNG, AATF, CCDC122, CDC27, SRFBP1, PEF1, ACLY, SLC12A6, NECAP2, PPP4R2, SAMM50, ZNF416, SNX9, MTHFD1L, PCBD2, SNTB2, NHLRC3, ERBIN, ATXN2L, CCDC186, BAG1, DELE1, COQ4, COG3, WRN, GPR180, CDYL, EPM2A, TBC1D22A, APTX, SCO1, LSS, PLSCR3, LRRC59, RNF38, TCAIM, TMEM242, AVL9, METTL23, TUSC1, RFC3, DDIAS, SCLY, EXOSC3, ADGRA3, AGFG1, DNAJC17, ANKRD12, ABHD17C, ANAPC4, SNX3, DESI1, AGA, ASCC3, SLC38A9, INTS6, CLTC, PIGN, PIH1D1, BRMS1L, NDUFA10, POFUT3, APLP2, RCN1, C18orf54, NAE1, C7orf25, METTL16, SH3GL1, VPS37A, RANBP3, PPM1F, SMAD4, ANKRD40, RAB5A, DDX56, DCTN4, IBTK, KIAA1671, ZC3H13, ROCK1, RBM7, POLR1F, KIF13A, TUBGCP4, GPAM, ANKRD28, ZNF568, MALT1, PACS2, COMMD10, SPOUT1, WDR27, ABL1, RBIS, POLR2C, MRPL10, RETREG3, ABHD18, ZNF235, MCM3AP, MOSMO, DARS1, PABIR1, PM20D2, ZNF226, SETD9, DUS3L, COA1, IRF2, CCDC90B, LIN7C, RBM19, COMMD6, RPL18, CLK3, PDXP, C4orf46, NPAT, TUBD1, SPEN, MAP2K4, RMDN1, HECTD4, ARL6IP4, APPL1, PSME3IP1, SNX18, GPATCH1, FAM174B, ANKRD16, ZSWIM7, TBC1D1, ATP6V0C, ALDH5A1, FBL, UTP25, ZNF431, CLDN23, CTSO, RAD51B, LRIG2, ANO7, EHD4, AMZ2, EVI5L, UTRN, MIER3, AKAP1, DHX30, CASP9, TEX10, BLOC1S6, TUSC3, TRMT11, PPP6C, EPN1, MACO1, SRP68, MRRF, PTS, NAA35, YJU2, PHF19, LRRC57, CYTH2, SPATA6L, C12orf76, EHMT1, MNAT1, TSLIG3B, NEIL2, ATOX1, ERI1, NAXD, GAN, ZNF202, HERPUD1, ICMT, SLC35F2, UBQLN1, MED27, EIF4E2, SLC18B1, GRSF1, TRAP1, ARSK, CMC2, IPO5, ELF2, SMIM12, PPIF, ZNF570, PRRC1, MATR3, LONP1, KIAA1328, ATP13A1, CASP3, ZNF112, ERCC3, WDR81, ACSF3, HEATR3, ANAPC5, MEX3C, RHOT1, BLOC1S2, SMC6, ATP6V1G1, CACTIN, ATG14, FBXO9, ARPP19, BTBD10, JARID2, AK3, INTS10, MYCBP2, MPST, IKBKB, ATOSA, BRF1, GYS1, ZNF544, GHITM, ARHGEF16, DOCK7, MARVELD2, APPL2, EIF1, ARHGAP5, CENPS, EFTUD2, ERGIC1, SLC30A7, UBE3A, IARS1, DAGLB, AAMP, PINX1, NIPSNAP1, HTATIP2, KDM3B, TTC8, DCPH1, DHRS13, ANKMY2, UBE2R2, ETFA, TMEM165, KCTD1, AP3S2, TJP2, ELAVL1, LATS1, HACD4, CNEP1R1, ACTR6, HOOK3, DCUN1D5, ATP13A2, ANKRA2, TMEM9B, DDI2, ZBTB34, POLH, JMJD8, QDPR, ATG16L1, LIG3, ACO1, TMEM128, NAA15, CWC25, HAPSTR1, COQ6, MGME1, TFDP1, MMAB, MRTFA, UBE2D1, EZR, MGAT1, KIF20B, MYDGF, ANKS3, CTDSPL2, UBN1, TET2, EME1, SENP6, ING2, CWC27, RPS6KA5, DRG1, CUEDC1, GTF2E2, LIMK2, APIP, SPIN1, TBC1D32, SUMF1, IGF2R, STK24, NUP98, ECH1, TUBG2, CDC40, OSTC, CIZ1, CCM2, IREB2, MAPKAPK5, GOSR2, SUPT6H, PJA2, CHIC2, JAK1, CENPT, LCOR, SLC2A11, CAB39, MYPOP, SDHB, STIM2, CEBPG, ZNF19, CAPNS1, EXTL3, ZNF350, CRLF3, ATE1, FTO, NSF, NPTN, BCL2L12, EIF3B, ANKRD10, MRPL1, NUP93, EFCAB13, APC, RFFL, CHEK2, PSMB7, HSBP1, CCDC9, GPD1L, TWNK, TMEM245, DDX18, ISCA1, CFAP20, FNIP1, NF1, HMGN3, WWC1, PTPDC1, ERCC1, HYAL2, PHYKPL, CPNE3, PPP2R1A, QSER1, NSMCE4A, VRK1, CEP120, PRORP, FBXO5, WDR25, ASAH1, AP4E1, JMJD7-PLA2G4B, SIRT6, AKT1S1, GLTP, FKRP, KLHL8, DVL2, RAB3GAP1, STBD1, DNMT1, ANKRD13C, ACADVL, ZNF827, SLF1, MCM5, SP4, CEP192, SAV1, LCORL, SEC24B, FBXO38, GINM1, PTPN3, SLC38A10, MARCHF2, BICRAL, ZNF395, AUH, ZNF256, GPN3, NDUFAF5, EAF1, TMX3, CC2D2A, SPMIP4, GID4, ZZEF1, CIPC, CBX7, KLHDC3, GART, PAGR1, PARP8, WDR82, HABP4, AHI1, ENPP4, BCL7A, SAMD8, CXXC1, CAMSAP3, CNOT8, STK38, GTPBP4, ZNF439, OGDH, SRRD, TMED3, PI4K2B, FANCC, LYSMD3, PLGRKT, PITPNB, FBXW8, SMIM20, PPA2, ARRDC1, LARP1, DNAJC3, UBAC1, CPEB2, CIT, TRAM1L1, ZNF823, HNRNPC, RAB40B, LONRF1, SRP19, BLTP3B, PCNX4, BECN1, KIF16B, MCU, CUL9, FGFR2, RAD51D, UBE2G1, HNRNPA0, ARMC2, WAPL, APEX1, MRPL18, MTMR3, CNOT3, TTI2, NPHP4, COX15, HEMK2, MICU2, ST13, ARFGAP3, TAB1, PAN3, FAR1, CHD1, SHQ1, AFF4, FBXL4, NDUFV2, OSTF1, KIAA2013, AP3B1, ASF1A, IRAK1BP1, ABCE1, PHF5A, AARS1, NUBPL, DHX37, NKIRAS2, CHRNB1, PHTF2, TFAM, SNX1, CANT1, HDIP1, SERAC1, ESCO1, ATP6V0D1, MBNL2, TTC5, COX4I1, NCBP3, GM2A, IFT54, ADAT1, KDF1, ANKHD1-EIF4EBP3, CYLD, CAMK2G, ACOT13, PLEKHM2, C1GALT1, C12orf43, LSM6, ALKBH7, DUS1L, ANKRD17, GTF2H5, CCDC134, BFAR, MAD1L1, SEC63, FBXO34, RNLS, LMAN1, KATNB1, CNDP2, MSH3, CEP78, SNRK, AFG3L2, MCAT, CATSPER3, STRBP, CAST, HDAC2, GATB, CDKN2AIP, FARSB, MTHFD1, LRRFIP2, BDH2, ALKBH5, C1QBP, FHIP2A, AFF1, MON1A, CIAPIN1, NME6, RAB3D, C8orf58, HYLS1, GNPNAT1, TMOD3, ABHD4, TRIM27, DALRD3, PPAN, STXBP4, FIP1L1, PLEKHA1, FOXO3, CTNNB1, RING1, MANBA, TMEM259, ICAM3, ANGEL1, PAK1IP1, DCTN5, KDM6B, CLSTN1, PAPOLA, ANGEL2, ATXN7, STAT3, CCDC171, LPIN2, ANXA11, RRP8, MOCS2, ZSWIM6, ZNF571, ARHGEF18, BTG3, PPP3CA, CDKAL1, USP42, AAGAB, PTEN, DIMT1, PELO, MTIF3, SPRING1, TEFM, PTPA, SACK1G, ODC1, DCAF12, EXOSC7, DOCK6, DPH6, SPECC1L, FLVCR1, AP1M2, GSTCD, ABHD17A, COX11, STPG1, ITGAE, NATD1, SGSM3, ASB1, HPS1, BNIP3, ABHD14B, CEP95, IP6K2, NDUFAF2, CCNG1, TSTD2, JUP, DPH1, IDH3A, CLCN3, CSNK1G2, AGL, CLPX, BTN2A1, DDX41, COG6, MED9, MED23, ZNF624, DCP2, NAT9, RARS1, HDLBP, CIC, SSH2, TOLLIP, ETFB, KLHL7, PRRC2B, RAD18, TSC2, TM9SF3, RPRD1A, REV3L, AP4B1, SNAP23, EIF3G, NAA30, RFXAP, PHF3, ZNF780A, ZNF195, CEP57, ALDH1B1, NDUFAB1, ARGLU1, SAP18, BRAT1, DIAPH1, GLYR1, RAB5C, TMEM222, NAGA, MED18, HMGB1, MIS18BP1, HACD3, ZFPM1, ANKRD11, CASP6, LRRC27, ARHGAP17, FAM241B, TRIM3, FUCA2, ESD, TEX2, KHNYN, USP20, AMMECR1L, TBCEL, HIKESHI, SF3B3, ZDHHC20, MFSD11, YTHDC2, UBE4A, SMAD3, CCDC61, PPP1R26, FOXK2, PDCD2L, MIER1, FBXO8, SPCS3, BRF2, ALG5, PNKP, ANAPC1, BPNT1, SMC5, RNFT2, UBALD1, SLX4, BRD3, PCED1A, PMS2, ZNF266, CDC42, NECTIN2, KMT5C, GOT2, SLIRP, DUSP16, PIK3C2A, GIN1, CDK20, ASCC2, RFX3, PHRF1, CEP20, INO80, PGGT1B, COPB1, DNM2, GAR1, PACSIN2, GNAI2, CTU1, RANBP6, COPS4, ITGB3BP, WHAMM, ESRP2, SLC7A1, TAX1BP1, ORC3, SPDL1, AK9, ANKRD54, SEC31A, CDC42EP1, SEL1L, CENPC, NSMF, HPS5, MAT2B, AKAP11, MARK3, TRAPPC2B, CD164, C9orf72, TANGO2, CDKN2A, MSANTD3, C4orf33, RHOT2, TMA16, MYBBP1A, GSE1, CWF19L2, RBPJ, TRAF3, JMY, WDTC1, CASP8AP2, NOP9, NR2C2, SERGEF, CEP135, DBP, NOAZFP, SFI1, TAF15, CEP43, STXBP1, ATP5PF, CEP85, DORIP1, ALDH7A1, PRXL2C, CCNDBP1, TRAPPC8, ATPAF2, CHTF8, CTNS, HAUS2, COX18, DBNL, CDK19, KLC1, AGPAT3, BBS10, E2F6, MTERF4, RANGAP1, USP46, DIS3, RAB28, MTRES1, SKA2, DNAAF5, AHDC1, ZNF787, RPF2, POMGNT2, CIAO2A, MLLT1, VPS35L, DICER1, ARPC4, CEP162, BTBD7, CFAP410, MRPS10, MACROH2A1, SAE1, LPCAT4, CTXN1, MAP2K2, GPBP1, KIF13B, COQ8B, RNF111, CYBC1, SMNDC1, ESF1, EZH1, HAUS6, BICD2, UGCG, GSR, MEGF8, ALKBH8, PLPP5, SKIC3, GFM2, PGAP3, MRPL41, CHP1, FBXO36, CHCHD4, PML, BORCS6, PLD2, RCN2, XPO7, EIF3J, RFX7, CAMTA1, ATP6V1D, ARHGEF12, ZNF875, DNAJC25, TMEM181, MECR, LCMT1, CMTR2, SMIM13, CNPY3, CNTROB, ATXN7L3, ATP5PB, RALA, TNKS, ZNF444, SMCR8, ZNF773, PDS5B, PWWP2A, ZNF106, LRRC47, ZDHHC21, FRA10AC1, BIRC2, MEF2A, KIAA1586, CDC42EP4, GPR108, QNG1, BCR, CDAN1, SMAD2, SNRNP70, METTL25, CNNM2, RHBDD3, ALG9, CCNC, CD59, C18orf32, ATIC, CCDC28A, ICE2, CUL4A, MTHFSD, RUFY2, GEMIN7, PAF1, ZNF155, DMAC2L, PPP2R5E, CCDC85C, CBX3, GGA1, RAP2A, MSMO1, OXNAD1, ZNF525, ARID1A, CCDC97, HSDL1, SMIM15, AP2A2, PIGB, STOML1, E2F4, ALG11, PITRM1, POLR3A, ATXN1L, NUDT19, FAM177A1, CCDC149, BRD2, TRAPPC11, PAQR3, UBE3D, KIZ, BIN3, CALM3, GAPVD1, ALDH18A1, ZNF607, CNOT6, STARD3NL, RHOBTB2, CARD19, HDHD5, UQCR10, CLASRP, BCKDHB, ARK2N, PIBF1, PSME3, GGNBP2, NKIRAS1, BAX, CRNKL1, UBR2, FANCF, BORCS5, PRPF39, LASP1, ERMP1, KIAA0825, FLYWCH1, ARRB2, ZNF574, TBC1D5, RMND1, CCDC112, UBE2I, COPS2, ZNF264, HECA, KDELR1, SETD5, NDFIP2, SMARCA4, R3HDM1, XRCC5, GLCCI1, ANXA5, ZNF8, GFER, RWDD3, CARD8, DMTN, CYB5R3, ALG6, BACE1, AP1B1, ODF2, SLC9D1, CCZ1, FECH, HSF2, SPRYD7, DENND5A, ARB2A, USB1, ACADSB, TRIM32, ARID4A, UQCC4, TRPM7, GOPC, EMC7, RAB40C, JMJD1C, INTS9, DNAJC9, SLC37A1, ORMDL3, BAHD1, C19orf25, KLHL9, VAMP3, PREP, TAF1A, ARHGAP35, PHF2, GBF1, SNX5, URB1, CMTM4, BSDC1, ANKS1A, BCKDK, DPP8, CHORDC1, DDTL, HEMK1, TSC22D1, FUT1, FICD, MCPH1, NT5DC1, DLST, CASC3, DENND1A, MAP3K7, DUSP18, DNTTIP2, PEX26, BLOC1S3, THOC5, DUSP3, IRS2, FEM1B, DOHH, NFYB, ZNF566, AP1G1, RNF26, FBRS, AP2B1, IFNAR1, COG8, WDR41, ZFP14, UBALD2, HINT3, PLRG1, MFHAS1, CCDC15, NDUFS4, ARPC5L, ABHD5, AMFR, CDC34, JAK2, KIAA0319L, FAM114A2, TCF20, MIA2, DMAC1, EPN2, DCP1A, TMEM250, CLCC1, MTFP1, DOP1A, ALKBH3, GCLC, CNOT1, CDCA4, SETX, BPHL, MCCC2, KATNBL1, DIS3L2, METTL22, IFT140, ABT1, ACOT2, DNAAF2, AQR, DEAF1, PNPLA8, CRYZL1, MARCHF5, ACOX1, MIPEP, CASP4, SNRPF, ZNF23, DNAJC24, TAMM41, SECISBP2, DMWD, STXBP3, LRCH1, ASH2L, DYNC1LI2, CHURC1, QTGAL, PDCD2, POLR1G, MIMS1, NMT1, ASB6, GPS2, FBXO17, PPIP5K1, RCBTB2, NT5DC3, CMTM1, GTF3C6, TFPT, ELP4, AEN, SREBF2, SMAP1, TRMT13, APPBP2, TVP23B, RITA1, ATXN10, CCDC43, ARMC9, XYLT2, TRAPPC13, HDDC2, UBE2O, ATP9B, MND1, PARK7, ZNF285, ZNF407, SNX24, YAE1, INAFM1, ARL2BP, PIAS4, ARFIP1, NRDE2, BPTF, N4BP2L2, RHPN2, GATAD2A, PPP4R3A, DNAJB14, FBXO16, FNDC3A, ERI2, DHX15, ELAC1, CYB5B, CCDC82, CNP, IP6K1, DONSON, SLC35D4, CKAP4, CAPRIN1, UACA, STN1, CAPZB, MED7, ARL8B, GPATCH2L, SF3B5, ALAD, TFIP11, CKAP5, BTBD1, TRIP12, TP53BP1, MMS22L, FBXO30, DCAF16, ZNF274, RAB33B, C12orf60, FOCAD, ABRACL, ATG10, LTA4H, INO80C, CGRRF1, ZNF287, SH3BGRL2, GFOD2, ATG7, PALB2, FLII, ANAPC16, MTG1, ARL4A, NDUFAF1, MIS18A, TDRD7, ITM2B, ATP6V0A2, CALCOCO2, TTC12, NIFK, TMEM50B, MIER2, G3BP1, TSSC4, ARHGAP32, PITPNA, ALKBH6, ZNF546, PHACTR4, HERC2, ATG2B, BMP2K, NGDN, AKTIP, ZNF579, MAP3K4, SMIM8, CLN8, CCDC6, STK11, MRTFB, EIF3A, GET3, TMEM167A, L3MBTL2, ATMIN, KIAA0930, ANKRD42, ACD, BCCIP, ARHGEF10, LRBA, WRNIP1, TASOR2, MTO1, SPTY2D1, ZNF30, INPP5K, SLC25A37, WIPF2, RSL24D1, PHAF1, EI24, ARLN, BRK1, PIGH, HINT1, RASA1, TLK2, SACM1L, BLTP2, CARM1, RNF214, NFKBIB, DAB2IP, MICOS10, BBS9, BBS4, MKRN2, GUCD1, ZFP1, AVEN, BCL2L13, KTN1, PRDM2, ACTR1A, TFAP4, LRP6, ERCC6, VMA12, ATXN2, INIP, BAIAP2, CLPTM1, PRPF38B, C18orf21, HEATR6, EYA3, COASY, KLF16, KLLN, DIS3L, GALNT1, SMIM19, AP1AR, RNF126, GAB1, EIF1B, CABIN1, ATP5F1A, ZNF260, TMEM263, GRAMD4, DCUN1D4, EIPR1, LMBRD1, AKAP10, EEA1, ABCC10, RANGRF, TMEM106B, ZNF652, DCLRE1A, PANK1, DCTD, MED28, CSNK2A2, RALGAPA1, RHBDD1, RNASEH2B, ALG2, PGAP2, TXNL1, MYO6, WSB2, MTMR4, CLYBL, NUFIP1, AFG1L, URGCP, ABCD3, ETF1, DENND4C, DCK, MORC3, TBC1D12, KRR1, GANC, ADSS1, EIF2B2, PTGR3, ANAPC7, SMYD3, NPEPPS, TSR3, PKN2, EMC4, ZNF569, AHCYL1, ARIH1, ZNF627, FAM222B, ANKRD49, ANP32B, NUDT9, SELENOW, XPNPEP3, AARSD1, SAMTOR, INSR, DOP1B, CYTH3, COPS3, CDK17, MALSU1, ZDHHC7, LTN1, TRMT10B, HERC4, HSD17B4, TOM1, IER2, HSPA13, CAMSAP1, RIPOR1, NPRL2, RAF1, CEP104, CRK, NOL12, TRIM35, GNPDA2, RPTOR, NDUFV3, ACIN1, ZCCHC9, CCNI, MINK1, CDC42SE2, PDK2, PHF12, DZANK1, MRPL57, MTMR10, NDEL1, EXOC7, POLR3D, NFKB1, MACIR, MYO5B, USP22, DCAF4, GPHN, SPAG16, KLHL21, FBXL20, ZNF592, MINDY2, LRRC8B, AGPAT1, RBAK, SNX14, SESN1, M6PR, RRAS2, ZNF211, KDSR, KIAA0753, PUM3, KARS1, ELP3, DDHD2, IPO7, RPP40, JKAMP, PIK3IP1, SPTLC1, NOL6, ZFAND5, SVIP, SHKBP1, ALDH3A2, INTS7, EEF1E1, EXOC5, SMYD4, PRR14L, BNIP2, ZDHHC2, DMXL1, MAPKBP1, DNAJC7, PSIP1, UQCRC1, CEP164, NEK1, HIBADH, GRPEL1, ZFP82, TRIM5, KDM4B, PPM1K, OMA1, DDX51, ZC3H14, MCMBP, NCS1, THAP6, NLN, MTFMT, LARP1B, UIMC1, SMARCA5, NAP1L4, DNAAF9, CDC50B, HOOK1, RAB34, SMIM14, SIPA1L3, COG4, UBL7, USPL1, FAM135A, ZBED11, PEX16, GOSR1, NF2, NSD2, HYPK, ACTR10, NOB1, EXOSC6, ERICH1, TOR1B, HMOX2, PIAS1, SREK1, GORASP1, ENO1, GLB1, MSRA, CAT, MAP4, SBF2, SLC25A3, ACAD10, VPS13C, DDX52, NCOA4, VAV2, SLF2, APOL2, MKNK2, LNPEP, SIPA1L1, CBLC, IMP3, USP3, FAM174A, HERPUD2, PHLDB3, MIGA1, DERL2, BLTP1, APBA3, HLCS, MELK, KLF12, FKBP9, SLC25A17, EEF1AKMT2, TOMM7, ENOPH1, UBAC2, CADM4, PSMA5, ATF4, HACE1, DAPK3, ZNF507, AASDHPPT, KLHDC4, PLEKHA8, WWP1, TIMM29, WASHC4, TMEM18, ZFP3, AP2A1, NUDT4, TUBGCP2, CCDC47, GPR107, CHMP7, UBA6, TTC23, TTLL5, UQCC2, PTP4A1, HECTD1, SAP130, AK2, EPS8L2, FBXW2, DDX19A, ACAD8, SEPTIN7, VTA1, SEPTIN9, MRPL45, COMMD9, LONP2, SIMC1, IPPK, SUCLG2, TM9SF2, ORC4, BNIP3L, TFB1M, NMRK1, ZNF567, VPS13D, PHF14, DPP9, UBE2D2, BRPF3, MIOS, SETD3, C19orf47, YWHAE, ZC3H7B, ZNF345, HADH, WDR36, ACADM, SEC24D, UBE2Z, C11orf58, EIF2AK4, LEO1, IDE, ADAM10, CNTLN, GTF3C4, POLDIP2, SET, SLC39A14, NFAT5, USP38, CBR4, ARHGEF7, ADAM17, WDR89, ZNF263, MYH9, FN3KRP, PROSER1, SIRAL1, GOLM2, ADIPOR2, EPG5, SREK1IP1, GOLGA2, SLC22A5, BLMH, BIVM, PES1, AOPEP, SETD4, TBC1D9, CPAP, AP3D1, TAB2, PPP2CA, NPM1, SMC2, SLC35A3, COPS8, PRPF8, MCM3, CTC1, LRP10, CSNK1A1, RPS6KA1, MORF4L1, BTAF1, CHST12, CALML4, TMEM260, FCHO2, JRKL, GINS4, MAML1, ILKAP, C17orf75, ANKRD50, GTF2H1, MTREX, ASAP3, DCTN6, NELFB, C1orf216, UGGT2, CBX1, HPS4, LYRM4, FDFT1, API5, AIMP2, MTRF1, ADPGK, DSP, C3orf62, PRDM4, SRSF5, PDIA6, ZBED8, BTBD6, MTNAP1, AKT1, ARHGEF39, HELZ, MKKS, PCF11, PRKCSH, ELF1, NUMBL, ANXA7, NUDT12, PRKAB1, RGS12, C6orf120, PEX11A, TRIM68, PRMT3, NDUFA11, ABCD4, TTLL1, ARCN1, ZNF184, UBIAD1, PRMT5

Column: Table_1.xlsx-PAAD_mut-Gene
Genes (8): TTN, TP53, KRAS, MUC16, OBSCN, CDKN2A, RYR1, SMAD4

Column: Table_1.xlsx-PAAD_amp-Gene
Genes (15): RIOK3, LRATD2, ESCO1, C19orf47, RMC1, SUPT5H, PSMC4, MED29, CHRAC1, NSMCE2, C19orf33, ACTN4, ATAD2, TTC39C, PAK4

Column: Table_1.xlsx-PAAD_del-Gene
Genes (20): KIAA1328, FOCAD, RNF138, C18orf21, SMAD4, MAPRE2, ZNF407, ELAC1, CAAP1, PIK3C3, IFT74, MEX3C, ME2, ATP5F1A, ATP9B, TIMM21, TMX3, HAUS1, MRO, KLHL9

Column: Table_1.xlsx-PCPG_del-Gene
Genes (202): CASC3, ZBTB24, IFT57, BTBD10, PKN2, AHDC1, CPSF7, ABCC5, GFM1, LRTOMT, PCGF2, BBS1, MRAS, NFYC, ABHD10, AKR1A1, KIAA0753, BORCS6, ANKRD54, WARS2, GBE1, ANKRD13D, KCNC1, ASTE1, ABTB1, SLC1A2, CAP1, BRSK2, NKIRAS1, ARFGAP3, GTF2B, EIF3D, RPA1, ELAC2, B4GALT4, ANKRD13C, CZIB, BRWD1, LRRFIP2, ABHD14A, ITGAE, CNP, ARMC8, CNN3, VPS26B, REPS1, TBP, PALMD, GUCD1, ATP5PB, CRYZL1, CACNA2D3, RTCB, FPGT, EFCAB14, MIEF2, C1QBP, AMIGO3, EXOSC10, ABCD3, KIAA1549L, ARID1A, AGL, BRF2, HMCES, RBFOX2, ACADM, FLCN, COASY, ZZEF1, C1orf174, ZNF286A, ATPAF1, CLDND1, USF3, AP2B1, ANKRD28, ADGRL4, ULK2, GIT1, NSRP1, NCAM1, SZRD1, ATXN7L3, YWHAE, RFFL, STX7, COA3, ATPAF2, GOLGA7, ADPRM, ACAP2, FAM222B, CAPZA1, ABHD6, AKIRIN1, NBR1, LRRC4C, DONSON, AMPD3, CAMTA1, CYB561D2, ACO2, NT5C3B, ARIH2, TSNARE1, C2CD3, UVRAG, PFN2, ARHGAP44, TMEM39B, PAAF1, MCM3AP, ALKBH5, ACAD11, SCHIP1, ACER3, TMEM256, ARL8B, NMD3, AHCYL1, ZNF195, RUNDC1, C1orf50, MED19, ANO5, MTF1, AGPAT4, FAM135A, CPD, MRM1, NUP98, ARHGAP32, ATP6V1E1, DEPDC5, APOBEC3F, ARHGAP29, ATP6V1A, SIRAL2, ARFGAP2, C3orf38, AKR7A2, RND2, NUP50, SPINDOC, ABR, CLSTN1, CENPS, GNG5, SOBP, FGGY, DYNC1LI1, TAB1, NAGA, AMBRA1, GNAZ, STIM1, CMPK1, GDAP2, SSH2, CASP9, ERMAP, NMT1, AP1B1, ME3, PEX12, ARCN1, ZNF706, TMEM222, AP2A2, ALG6, TMEM181, CACNG2, ANAPC13, AZI2, DNAJC8, ADPRS, APBB1, RAB5A, BEND5, PITHD1, SMARCE1, ATG7, TAF15, ATG4C, TMEM11, PIK3R3, TVP23B, ALG14, AZIN2, CSNK1E, VDAC3, DHFR2, ADGRL2, AASDHPPT, SBF2, CEND1, AP4B1, CTNNBIP1, ANKRD49, INTS10, TM2D1

Column: Table_1.xlsx-PRAD_mut-Gene
Genes (5): MUC17, MUC16, TTN, TP53, SPOP

Column: Table_1.xlsx-PRAD_amp-Gene
Genes (26): UBE2V2, C8orf76, LRATD2, MRPL15, OTUD6B, DECR1, CHMP4C, TPD52, HGH1, MAL2, ELOC, ENY2, RBIS, PABPC1, TRIQK, DERL1, PTDSS1, NSMCE2, RRS1, SPIDR, COPS5, TATDN1, DCAF13, MRPL13, ATP6V1C1, NDUFAF6

Column: Table_1.xlsx-PRAD_del-Gene
Genes (185): GTF2E2, COG6, DDX19A, ELP3, PSMD7, PROSER1, PHAF1, CFDP1, GSR, RRAGD, TTI2, ATP5F1A, CDH1, RIOK2, E2F4, COQ9, DHX38, SPRYD7, NUDT7, MPDU1, FBXO31, BCAR1, SARAF, ATG5, AKIRIN2, PCM1, TERF2IP, EPHX2, FIG4, HDHD2, IBTK, CCDC125, MED31, CLN5, CAB39L, CNTROB, ERICH1, ASH2L, DDX19B, NUS1, MLYCD, SEC63, CNOT7, RNLS, FXR2, PSME3IP1, CFAP20, SMIM8, BRD7, ELAC2, GABARAPL2, BIN3, WDFY2, CHMP7, SUGT1, INTS6, CDADC1, TDRD3, PHF11, EMC8, IST1, DIS3, FNTA, MAK16, PLA2G15, UCHL3, POLR2C, DHODH, CDC40, SNX3, MTMR7, MTHFSD, WWP2, TIMM21, TM2D2, KCTD9, KLHDC4, DDX28, CCDC25, AMFR, ORC3, UFM1, BRF2, PTEN, TNKS, C8orf58, COG8, GLG1, MED4, LYRM2, RHOBTB2, MRPS27, ZFP90, KBTBD6, NUFIP1, COG4, UTP4, ZDHHC2, DCTN6, ZUP1, ELP5, FBXO16, UFL1, BNIP3L, NUP88, SYNCRIP, PINX1, KATNB1, GPBP1, HSDL1, ATP6V1B2, VDAC3, GTF2F2, NAE1, CYB5B, CTU2, COG3, PIBF1, KLHL36, ASAH1, TXNL1, CCAR2, LEPROTL1, TRIM35, ERI1, ESD, HMGN1, RNASEH2B, CIAPIN1, HDAC2, MAP3K7, CAMTA2, CCNC, GOT2, ACSF3, ASF1A, MAP1LC3B, ZDHHC7, FHIP2B, SMIM19, MTMR9, INTS10, TPT1, MCPH1, SNX14, ITM2B, AARS1, SHLD2, PSMG1, VAC14, MARCHF5, FDFT1, PREP, WRN, DMTN, MRPS31, SORBS3, DHRS12, ELP2, GPS2, DCBLD1, ZNF395, TK2, ALG5, AP3M2, KARS1, ATAD1, INTS9, AK9, AFG1L, RNF170, MTRF1, PNRC1, RNGTT, NEIL2, HSBP1, MTUS1, PTGR3, AP1G1, TNK1, SAT2, CTDNEP1, GPAT4, WDR59, SCAMP1

Column: Table_1.xlsx-SARC_mut-Gene
Genes (7): MUC16, TP53, TTN, RB1, ATRX, PCLO, USH2A

Column: Table_1.xlsx-SARC_amp-Gene
Genes (498): NUDCD1, RMND5B, TTI1, NOP9, BRMS1L, C9orf40, RAB22A, ZNF700, VAPB, AHI1, TNPO2, TRMT1L, RAD23B, TMEM259, ENSA, EVI5L, SLC35E3, WIZ, CCDC59, ZNF420, TMEM63B, ZNF844, TIPRL, ARPP19, YTHDF1, NDUFA9, ZNF566, HDDC2, REPIN1, CYREN, VCPIP1, MSTO1, PIGC, CHMP2B, CEP350, LTAP1, TRIP13, RINT1, VTA1, ZNF333, ZBED8L, MKS1, TNPO3, CCDC174, NCOR1, CHRAC1, KLHL12, OS9, MBIP, OTULIN, RHNO1, FLYWCH1, QNG1, DUSP12, TUBGCP3, RPAP3, TMEM248, CLEC16A, BET1, CEP290, DNAJC14, NNT, CPNE3, TENT4A, AARS2, HOMEZ, MED10, XAB2, ARHGEF18, DCP1B, NT5C3A, BICD2, YAE1, CRTC2, ALKBH5, ADSS2, TGS1, MRPS30, COPA, HINT3, ZNF155, AKT1, CCDC28A, ZNF875, TBC1D31, ZDHHC17, WASHC5, HAUS3, ACOX1, FN3KRP, NDUFAF6, TUBD1, HUS1, ZNF302, MPRIP, DNAJA3, BPNT2, EPS15L1, UBA2, AEBP2, DDA1, RHEB, PEX3, POLI, OSER1, DSCC1, LRRCC1, ODR4, CLPTM1L, ATXN7L3B, SKA2, TIMM29, MRPL13, LLPH, INTS15, ERCC4, RBM48, COPS5, KEAP1, CEBPG, HECA, GGA3, NDEL1, CCNE1, JPT2, USP7, SPTSSA, MAP2K7, POC1B, PHF14, DNMT1, TMEM267, RBAK, TMEM106B, ZC3H3, ZNF287, C19orf44, ANKRD10, ICE2, VPS50, INTS2, ILF2, MPC2, HEATR6, NADK2, IMMT, ANAPC4, GID8, CDK19, SRPK2, FRS2, KLHL7, ZNF527, EPN2, ITGB3BP, ADIPOR2, ZNF260, PCCA, CYP27B1, FIRRM, FLCN, HSF2, PFDN2, BRD4, COPS3, AVL9, CC2D1A, FBXO43, PUM3, IFT25, URI1, GINM1, ALDH3A2, PSMD12, SMC5, MAPK9, KIAA1614, ZC3HC1, ACIN1, ERGIC2, ELMOD3, MTDH, ATP2B4, CRCP, ABHD13, BRPF1, STRAP, TMCO1, SUB1, RAB40C, PRELID3B, FBXW11, TRRAP, LSM14A, FAM229B, REPS1, KHDC4, GCC1, ANKRD27, GNG5, CSTF1, ATP23, DEDD, CCT2, ADIPOR1, BLZF1, FAM20B, RUSC1, ZNF507, E4F1, DNTTIP1, MED21, APBA3, ULK2, TERF1, RNF20, CRTC3, CLK4, MAEA, COP1, DMAC2, AP3D1, ZNF18, APEX1, DCAF6, EID2, CANX, CCZ1, CHCHD3, ADPRM, CDK4, GORAB, ISG20L2, ARPC1A, MRPL18, MAU2, EIF4H, PYGO2, CBX3, PRRC2C, NR2C2AP, YEATS4, RTF2, CABIN1, CRK, ARGLU1, NUBPL, ATPAF2, DHX40, YWHAZ, ASB7, MRPL50, LTV1, C19orf25, BRF1, STX8, GATAD2B, ZNF407, STRN3, METTL18, ARL8B, ABCB8, LRRC10, TADA2B, DTWD1, IFT52, METTL22, HDAC2, ATAD2, CNOT2, ZNF441, GMEB2, FZR1, POLG, DCTN2, CGGBP1, BORCS6, AK3, NUMBL, AKT2, NUP107, PHF20L1, GTF2B, C19orf12, ZNF571, MKRN1, ZBTB24, IQGAP3, ZSWIM7, INTS13, USP22, DCAF11, MSANTD3, DPM1, AMZ2, DCUN1D2, GPAA1, AGK, NIPBL, RCCD1, GARRE1, RB1CC1, ECPAS, WDR70, NUP155, PRKACA, SF3B5, CCT5, ASF1A, KHSRP, CENPL, TBPL1, MTMR4, FAAP24, MTG2, AP3S2, FBXL12, PNPLA8, CSNK1D, CDK5RAP1, RAD21, TAB2, ZNF442, OTUD7B, PIN1, GSK3A, MAP2K4, METTL2B, HIBADH, ZCCHC4, BIVM, DEPDC1, CERS2, KLHL20, CAMSAP2, NUP43, MED9, RAE1, ALKBH4, NUP42, BRIX1, CPLANE1, MALSU1, DHX15, DET1, FAM220A, TPR, UHRF2, EEF1AKMT3, ASH2L, SCYL3, UBE2W, PI4KB, MED16, FEM1A, BTG3, VPS45, KCMF1, CUL1, RMND1, ZNF653, MAGOH, YY1AP1, ZNF136, DDX56, PGM1, PLEKHA8, POLE3, BTF3L4, ORC5, GPATCH1, ZNF426, CRBN, TVP23B, CUL4A, SNX13, SDHC, HBS1L, ACADM, TAF4, DROSHA, BCAP29, CASP2, RAI1, NOL11, ZNF568, ELAC2, ZNF585A, KRI1, TARS1, ICE1, KATNA1, GTPBP10, ZNF317, ST7, SLC37A3, PRKAA1, CLNS1A, MLLT1, TYW3, AP4E1, TMEM11, WDR7, COA1, DLD, TIMM21, SUCLG1, POGZ, NDUFS2, PSPH, CC2D1B, SIVA1, BRAT1, DERL1, SIRT2, SGTA, RLIG1, UBQLN1, CCT6A, SMG7, ATPSCKMT, MKLN1, AKAP8, RWDD1, MDM4, AKAP10, ALG8, CDC73, MOCS3, ABCF2, C1orf52, SLTM, NDUFC2, RIC1, BAG5, ARHGEF7, GLYR1, FAM177A1, G2E3, MRPS35, DNAAF5, ARNT, ZNF557, POLR1F, UTP20, FASTKD3, REXO1, HAX1, CHTOP, COX19, RIT1, DNM2, POLRMT, ZBTB35, FERRY3, SYPL1, PAK4, ARMC10, MPC1, ANP32E, PFAS, TRNT1, MIOS, SIN3B, TSEN15, SMURF1, ARFGEF1, ZNF627, ZNF443, AVIL, ZFP30, C5orf22, ZNF181, PROSER3, CDC42BPB, CSE1L, MED20, CDK13, RANBP3, NGDN, FASTKD4, COX10, ACTR5, TTC19, POGK, MIMS1, METTL13, CEP170B, CACYBP, ZNF286A, MDM2, RIMOC1, RNF31, AP4S1, MTERF3, RICTOR, MTNAP1, ARMC1
